Paper: PMC5413953 (part 1 of 2)
Gene lists read by software from the paper's tables and supplementary files (Rummagene). Names were converted to human gene symbols, whatever the organism studied; row order is not kept.

Column: ncomms15055-s3.xlsx-Differentially_Expressed_Genes-Gene
Caption: Supplementary Data 2Differential Gene Expression Analysis between primed hESC and all naïve converted hESC (FC>2, FDR<0.05)
Genes (1053): AASS, ABCA1, ABCA2, ABCA5, ABHD12B, ABTB1, ACBD4, ACOT11, ACSL4, ACSM4, ACSS1, ACTR10, ACY1, ADAD2, ADAMTS8, ADAP1, ADGRB3, ADGRF4, ADI1, ADM, ADM5, ADORA1, ADRA2A, ADRA2B, ADTRP, AEBP1, AFP, AGR2, AIF1, AIFM1, AIM2, AKAIN1, AMBP, AMH, AMIGO1, ANGPTL4, ANGPTL6, ANKRD1, ANKRD24, ANKRD29, ANKRD30A, ANKRD34B, ANKRD35, ANKRD37, ANO9, AP1M2, APLNR, APOA1, APOA2, APOB, APOBEC3A, AQP5, ARFGEF3, ARHGAP6, ARHGEF19, ARMC3, ARMC9, ARRB1, ARSL, ART5, ASAP3, ASB17, ASB5, ASPG, ASRGL1, ATP2A3, ATP8A1, AXIN2, B3GALT1, BATF2, BCL2L10, BCL6, BCL6B, BEND5, BEST2, BGN, BHLHE22, BHLHE41, BICDL2, BMF, BMI1, BMP2, BMP6, BMP8A, BRSK2, BSND, BSPRY, BTN3A1, BTN3A2, BTNL2, C16orf54, C17orf107, C19orf33, C19orf81, C1QTNF1, C1QTNF4, C1orf116, C1orf210, C2orf81, C3orf22, C5orf47, C5orf63, CA11, CA4, CA8, CABP1, CACNA1A, CACNA1B, CACNA1E, CACNA1G, CACNA1H, CACNA2D2, CACNG6, CACNG7, CACNG8, CADM2, CADM3, CALCB, CAMK2N1, CAPN6, CARMIL2, CARMIL3, CBLC, CBLN1, CBLN3, CBX7, CBX8, CCDC110, CCDC136, CCDC141, CCDC152, CCDC160, CCDC24, CCDC27, CCDC74B, CCDC81, CCDC85A, CCKBR, CCNG2, CCNP, CCR3, CD164L2, CD200R1L, CD300A, CD300E, CD34, CD40, CD74, CDC42EP5, CDCP1, CDH1, CDHR1, CDK2, CDX1, CELF4, CELF5, CEND1, CER1, CFAP44, CFAP46, CFAP90, CFAP91, CFAP96, CHAC1, CHCT1, CHD5, CHGA, CHI3L1, CHODL, CHP2, CHRM1, CHRNA4, CHRNE, CHST13, CILP2, CITED2, CKMT1B, CLCN1, CLDN1, CLDN3, CLDN4, CLDN7, CLEC10A, CLEC4G, CLIP2, CLMN, CNGA1, CNNM1, CNPY4, CNTN1, CNTNAP1, COL11A2, COL5A2, COL5A3, COL8A1, COL9A1, COMMD3, COX6B2, CPNE7, CPNE9, CPT1C, CR2, CRABP2, CRB3, CRCP, CREG2, CRIP3, CRTC2, CRYGD, CRYM, CST1, CST4, CST6, CT55, CTNNA2, CTTNBP2, CUZD1, CXCL3, CXCL5, CXCL6, CXCR4, CYBRD1, CYGB, CYP19A1, CYP2A13, CYP2B6, CYP4Z1, DACT2, DDX25, DDX3Y, DEFB107B, DENND1C, DES, DGKQ, DHDH, DHX58, DIO3, DISP2, DISP3, DKK4, DNAJC5G, DNMT3L, DPP4, DPP7, DPYS, DRC12, DRC5, DSCAM, DTX1, DUSP10, DUSP15, DUSP19, DUSP29, DUSP4, DUSP6, DUSP8, EBF2, ECEL1, ECHDC2, ECRG4, EDIL3, EDNRB, EFNA2, EFNA4, EFNB1, EGFLAM, EGR3, EHD2, EHHADH, EIF1, EIF1AY, ELOVL2, EME1, EMP1, EMX2, ENHO, ENTPD1, ENTPD2, ENTREP1, EPB41L4B, EPHB6, EPOP, EPS8L2, EPSTI1, ERAS, ERBB3, ESPN, ESRP1, EXPH5, F12, F2RL1, FABP7, FADS6, FAM110C, FAM111A, FAM114A1, FAM131B, FAM151A, FAM167B, FAM184A, FAM24B, FAM43B, FAT3, FAT4, FBXL16, FBXO2, FBXO24, FBXO41, FBXO6, FCGR3A, FCHSD1, FCRL5, FER1L5, FERMT1, FEZF1, FGA, FGB, FGF10, FGF11, FGF13, FGF18, FGF8, FGFRL1, FILIP1, FIMP1, FN1, FNDC11, FOXA2, FOXA3, FOXD3, FOXO6, FOXQ1, FRAT1, FREM3, FRZB, FST, FSTL1, FXYD7, FZD10, FZD5, GABRA6, GABRD, GABRE, GABRG2, GAD1, GAGE10, GAL3ST1, GALNT18, GALNT3, GALNT9, GAREM2, GARIN1B, GASK1B, GATA3, GATM, GBX2, GC, GIPC3, GIPR, GJC3, GLB1L3, GLP1R, GLUD2, GLYATL1B, GLYATL2, GMNC, GNA14, GNG3, GNG4, GOLT1A, GP1BB, GPR139, GPR160, GPR176, GPR78, GPRIN2, GPX2, GRAMD2A, GRAMD2B, GRB7, GRHL2, GRID2IP, GRIN3B, GRM4, GRPEL2, GSTA1, GSTA2, GSTM1, GSTO2, GUCA1A, GYPE, H2BC9, H2BW2, H3C6, HAND1, HAPLN3, HBQ1, HCN1, HECA, HEPH, HES1, HEY1, HEYL, HFE, HGF, HHEX, HLA-A, HLA-B, HLA-DMB, HLA-DOA, HLA-DRA, HLA-F, HLA-G, HMCN2, HMSD, HMX2, HNF1B, HNF4A, HOXA1, HOXA2, HOXB1, HOXB13, HOXB2, HPDL, HPGD, HPN, HRC, HS3ST3A1, HS6ST2, HSPA2, HSPG2, HTRA1, ICA1, IDI1, IDUA, IFI6, IFIH1, IGFBP2, IGFBP6, IGFBP7, IGSF21, IHH, IL17RE, IL20RA, IL23A, IL36B, IL6, INSM1, IQSEC3, IRF2BPL, IRF6, IRX1, IRX2, ITGA2, ITGB4, ITGB8, ITPRID1, IZUMO2, JPH4, KCNA5, KCNC3, KCND2, KCNF1, KCNG3, KCNH6, KCNJ11, KCNJ8, KCNK17, KCNK6, KCNN4, KCNQ2, KCNQ3, KDF1, KDM5D, KIAA0825, KIF12, KIF17, KIF5A, KIT, KLF2, KLHL30, KLHL4, KLK1, KLK10, KLK5, KLRD1, KNDC1, KREMEN2, KRT7, KYNU, LAD1, LAYN, LCK, LDLRAD2, LEF1, LEFTY1, LGI4, LHFPL6, LHX1, LHX6, LIN7A, LINGO3, LMNTD2, LMO7, LMTK1, LOXL4, LRFN5, LRRC3B, LRRC55, LRRN2, LTBP3, LTF, LVRN, LYNX1, LYPD1, LYPD3, LZTS3, MACC1, MAGEA2B, MAGEA4, MAL2, MAP1A, MAP7, MAPK11, MAPK13, MAPKAPK2, MARVELD3, MAST1, MAT1A, MATK, MATN4, MBP, MCOLN2, MCTP2, MDH1, MEGF10, METTL27, MFAP3L, MFGE8, MFNG, MFSD6L, MKRN3, MLPH, MLXIPL, MMP23B, MMP25, MMP9, MN1, MNS1, MNX1, MOBP, MOV10, MOXD1, MPPED1, MPPED2, MRAP2, MS4A14, MS4A4E, MSH4, MST1, MT1A, MT1G, MT1H, MT2A, MTM1, MTURN, MX1, MX2, MXI1, MYB, MYCBPAP, MYCT1, MYH14, MYL4, MYL7, MYO15B, MYOZ1, MYT1, NAALADL1, NACAD, NALF1, NAPRT, NBPF15, NCAN, NCCRP1, NDRG2, NDRG4, NECTIN4, NEFL, NEFM, NETO1, NEU4, NEUROD4, NFATC4, NFE2L3, NGFR, NIBAN3, NIN, NKAIN2, NKD1, NKX6-1, NLGN4Y, NLRP3, NMNAT2, NOG, NOS1, NOVA2, NOXA1, NPFFR2, NPHS1, NPPB, NPPC, NPR1, NPTX1, NPY1R, NR0B1, NR5A2, NRXN2, NSG1, NT5E, NTF4, NTN4, NXPH3, NYAP1, OCRL, OLFM2, OLFML3, OLR1, OPRL1, OSBPL10, OTUD1, OTX1, OVOL1, OXCT2, OXER1, OXTR, P4HA2, PABPC4L, PADI1, PADI2, PADI3, PAIP2B, PALM, PANX2, PAQR8, PARD6A, PARP12, PARP14, PAX8, PCDH18, PCDH7, PCDH8, PCDHB16, PCDHB5, PCSK4, PDCD4, PDE1B, PDE3A, PDGFB, PDK4, PDLIM3, PEG3, PELI2, PER3, PGBDF, PGLYRP2, PGM2L1, PHKA1, PHYHIP, PIEZO1, PIK3IP1, PIK3R5, PIP5KL1, PIWIL1, PKP3, PLAC9, PLAGL2, PLEK2, PLEKHG4B, PLEKHG5, PLEKHH2, PLEKHN1, PLPP2, PLPPR5, PNCK, PNLIPRP1, PNMA3, PNMA5, PNMA6A, POU2AF3, PPFIBP2, PPP1R1B, PPP1R3C, PPP2R2B, PPP2R2C, PRAC1, PRAC2, PRDM13, PRDM7, PRKCB, PROKR1, PRR22, PRRG4, PRSS1, PRSS22, PRSS27, PRTG, PSG11, PSG5, PSMB8, PSMB9, PSMD9, PSME1, PTGDR2, PTGES, PTGES3L, PTH1R, PTPN20, PTPN5, PTPRN2, PTPRZ1, PWWP2B, PXDC1, PYCARD, QPCT, QRFPR, RAB25, RAB37, RAB9B, RAPGEF3, RAPGEF5, RASA3, RASGRF2, RASGRP2, RASIP1, RASL10A, RASSF6, RAX, RBM20, RBP1, RBP5, RDH10, REEP6, REG1A, RGL3, RGPD1, RGS17, RHBDL1, RHEBL1, RHOB, RHOBTB3, RHOH, RHOV, RIGI, RIMKLA, RIMS4, RLN2, RNF166, RNF175, RNF183, RNF208, RNF43, ROBO2, RPRM, RPS28, RPS4Y1, RSPH1, RUFY4, RUNDC3A, S100A14, S100A16, S100A4, S100A6, S1PR2, SALL2, SAXO5, SCG5, SCML1, SCN1A, SCNN1G, SEC14L4, SELENOV, SEMA3F, SEMA5B, SEMA6B, SFRP1, SFRP5, SGCD, SGSM1, SH2D3A, SH2D3C, SH3GL3, SHANK2, SHFL, SHH, SHISA2, SHISA7, SIGLEC15, SIT1, SIX3, SLC16A14, SLC16A2, SLC17A7, SLC1A1, SLC1A2, SLC1A6, SLC22A17, SLC24A2, SLC25A27, SLC25A44, SLC2A12, SLC30A3, SLC44A5, SLC45A1, SLC4A11, SLC4A9, SLC52A3, SLC6A11, SLC6A17, SLC7A10, SLC7A11, SLC7A3, SLC8A2, SLC9A5, SLCO1B1, SLCO1C1, SLCO4A1, SMIM14, SMIM24, SMIM43, SMOC2, SMPX, SMYD2, SNAI3, SNCB, SNTG2, SOAT1, SORBS2, SOX1, SOX8, SP110, SP140L, SP5, SPARCL1, SPATA16, SPATA32, SPATC1, SPEF1, SPEG, SPIN2A, SPINK14, SPINT1, SPOCK3, SPRED3, SPRN, SPRY3, SPSB4, SPTSSB, SRSF2, SRY, SSTR1, ST14, ST6GALNAC4, ST6GALNAC5, ST6GALNAC6, ST8SIA2, ST8SIA3, ST8SIA4, STC1, STK32A, STMN3, STX1B, SULT1C3, SUSD2, SVEP1, SYT3, SYT4, SYT5, TAC3, TACSTD2, TBX10, TBX6, TC2N, TCEAL2, TCEAL7, TCF7, TCL1B, TCP11L2, TEK, TERF1, TERT, TESC, TESMIN, TEX13B, TFF1, TFF3, TGFA, TGFB1I1, TGFB2, THAP2, THBS2, TIMM17A, TINAGL1, TJP3, TLCD3B, TLDC2, TLE2, TLE5, TLE6, TM6SF2, TMC4, TMEM109, TMEM121B, TMEM125, TMEM130, TMEM145, TMEM150C, TMEM190, TMEM198, TMEM200A, TMEM221, TMEM229A, TMEM255B, TMEM26, TMEM54, TMEM59L, TMEM63C, TMEM74B, TMEM86A, TMPRSS2, TMSB4Y, TMT1A, TNFRSF13B, TNFSF11, TNFSF9, TNMD, TNNC1, TNNC2, TNNI3, TNNT1, TOR4A, TOX, TPO, TPSG1, TRIM63, TRIM9, TRPM2, TSC22D3, TSEN15, TSEN34, TSGA10IP, TSHZ3, TSNAXIP1, TSPAN18, TSPAN19, TSPAN2, TSPOAP1, TSTD1, TTC22, TTC29, TTC39C, TTC9, TTLL6, TTN, TTR, TUBA4A, TUBB4A, TULP1, TYRO3, UBE2L6, UCMA, UGT2B4, UNC5A, UPK1A, URB2, USF1, USH1C, USH1G, USH2A, USP44, USP9Y, UTF1, UTP14A, UTY, VAV3, VAX2, VCAM1, VIL1, VILL, VIPR1, VIPR2, VPS37D, VSTM1, WDR72, WDR86, WFDC2, WFDC3, WLS, WNT10B, WNT3A, WNT5A, WNT8A, XCL1, XG, XKR7, YAF2, YPEL2, YPEL3, ZBTB3, ZDHHC19, ZDHHC22, ZEB1, ZFP57, ZFY, ZFYVE28, ZIC3, ZIM2, ZMAT4, ZNF107, ZNF135, ZNF208, ZNF257, ZNF311, ZNF385B, ZNF385C, ZNF439, ZNF454, ZNF469, ZNF528, ZNF572, ZNF577, ZNF585B, ZNF594, ZNF626, ZNF649, ZNF667, ZNF676, ZNF677, ZNF680, ZNF69, ZNF703, ZNF717, ZNF726, ZNF728, ZNF732, ZNF77, ZNF836, ZNF844, ZNF883, ZNF99, ZSCAN1, ZSCAN22, ZYG11A

Column: ncomms15055-s7.xlsx-DifGenes_PrimedvsNCM__JasinC8_1-Gene
Caption: Supplementary Data 6Differential Gene Expression Analysis between primed hESC and NCM-MEFs hESCs (FC>2, FDR<0.05)
Genes (1236): AASS, ABCA1, ABCA2, ABCA5, ABCC8, ABLIM2, ABTB1, ACAP1, ACKR3, ACOT11, ACSL4, ACSM4, ACSS1, ACTG2, ACTL8, ACTRT3, ACY1, ADAD2, ADAM8, ADAMTS15, ADAMTS16, ADAMTS2, ADAMTS8, ADAP1, ADGRB1, ADGRB2, ADGRD2, ADGRF4, ADGRG6, ADM, ADRA1D, ADRA2A, ADRA2B, ADTRP, AEBP1, AFAP1L1, AFP, AGBL2, AGPAT3, AGR2, AIF1, AIFM1, AIPL1, AKAIN1, AKR1B15, AKR7L, ALKAL2, ALOX5, AMER1, AMH, AMIGO1, ANGPTL6, ANKRD1, ANKRD24, ANKRD29, ANKRD30A, ANKRD34B, ANKRD35, ANKRD55, ANKS1A, ANO1, ANO9, AP1M2, AP3B2, APOA1, APOA2, APOB, APOBEC3A, AQP5, ARFGEF3, ARHGAP15, ARHGAP40, ARHGAP6, ARHGEF15, ARHGEF19, ARID5B, ARL17B, ARMC3, ARMC9, ARNT2, ARRB1, ART5, ASAP3, ASB17, ASB5, ASPG, ASRGL1, ATP2A3, ATP5MC1, ATP8A1, AVIL, AXIN2, B3GALT1, BAALC, BATF2, BCAM, BCL11B, BCL2L10, BCL3, BCORL1, BEGAIN, BEND5, BEST2, BFSP1, BHLHE22, BHLHE41, BICDL2, BMF, BMI1, BMP2, BMP6, BMP8A, BNC2, BNIPL, BRSK2, BSPRY, BST2, BTN3A1, BTNL9, C10orf90, C1QL1, C1QTNF1, C1orf210, C20orf203, C2orf80, C3orf22, C5orf46, C5orf58, C5orf63, CA11, CA13, CA4, CA8, CABP1, CACNA1A, CACNA1E, CACNA1G, CACNA1H, CACNA2D2, CACNG5, CACNG6, CACNG7, CACNG8, CADM2, CADM3, CALCR, CAMK1D, CAMSAP3, CARMIL2, CARMIL3, CASZ1, CBFA2T3, CBLC, CBLN1, CBLN3, CBX7, CCDC110, CCDC141, CCDC152, CCDC160, CCDC24, CCDC27, CCDC74A, CCDC74B, CCDC81, CCDC85A, CCKBR, CCNG2, CCNP, CCR3, CD164L2, CD200R1, CD200R1L, CD248, CD300A, CD300E, CD300LB, CD34, CD40, CD44, CD74, CD83, CD99L2, CDC42EP5, CDH1, CDH3, CDHR1, CDKN2B, CDX2, CDX4, CEBPB, CELF5, CEND1, CEP15, CER1, CES1, CFAP44, CFAP46, CFAP90, CFAP96, CGNL1, CHAC1, CHCT1, CHD5, CHGA, CHGB, CHI3L1, CHODL, CHP2, CHRM1, CHRNA4, CHRNB3, CHST1, CHST13, CHST9, CILP2, CIMIP5, CKMT1B, CLCN1, CLCNKB, CLDN1, CLDN3, CLDN4, CLDN7, CLEC4G, CLIP2, CLMN, CLVS2, CMPK2, CNNM1, CNPY4, CNTN1, CNTN2, CNTN4, CNTNAP1, COL11A2, COL16A1, COL1A1, COL3A1, COL5A1, COL5A2, COL6A1, COL7A1, COL8A1, COL9A1, COL9A3, COLEC12, COX6B2, COXFA4L2, CPLX1, CPNE5, CPNE7, CPNE8, CPNE9, CR2, CRABP2, CRB3, CRCP, CREG2, CRIP3, CRISPLD2, CRX, CRYGD, CRYM, CSAG2, CSAG3, CST1, CST4, CSTF2, CT55, CTCFL, CTNNA2, CTSH, CTSV, CTTNBP2, CUZD1, CXCL3, CXCL5, CXCL6, CXCR4, CYBRD1, CYGB, CYP11A1, CYP19A1, CYP2A13, CYP2B6, DACT2, DACT3, DDIT3, DDX25, DDX3Y, DEFB107B, DENND1C, DES, DET1, DGKQ, DHDH, DIO3, DIRAS1, DISP2, DISP3, DKK3, DKK4, DLL1, DMBX1, DMRTA1, DMTN, DNAH12, DNAJA4, DNAJC22, DNAJC5G, DPM2, DPP4, DPP7, DPPA3, DRC12, DRC5, DRD2, DSCAM, DTX1, DUSP10, DUSP15, DUSP4, DUSP6, DUSP8, EAF2, EBF2, EBI3, ECEL1, EEPD1, EFCAB3, EFEMP1, EFNA2, EFNB1, EGFLAM, EGR3, EHHADH, EIF1, EIF1AY, ELN, ELOVL2, EME1, EMP1, EMX2, ENHO, ENKUR, ENTPD2, ENTREP1, EPB41L4B, EPDR1, EPHA10, EPHB2, EPHB6, EPOP, EPS8L2, EPSTI1, ERAS, ERBB3, ERRFI1, ERVH48-1, ESPN, ESRP1, ETNPPL, EXPH5, F11, F2RL1, FABP7, FADS6, FAM110A, FAM110C, FAM114A1, FAM131B, FAM162B, FAM184A, FAM43A, FAM78B, FAM90A1, FAT3, FAT4, FBN3, FBP2, FBXL16, FBXO2, FBXO24, FBXO32, FBXO41, FBXO6, FCHSD1, FCRL5, FERMT1, FEZF1, FFAR4, FGA, FGB, FGD5, FGF13, FGF17, FGF18, FGFR3, FGFRL1, FHDC1, FIMP1, FKBP1C, FN1, FNDC11, FOXA1, FOXA2, FOXA3, FOXD3, FOXO6, FOXP2, FOXQ1, FRAT1, FREM1, FREM3, FRZB, FSCN3, FSTL1, FUT9, FXYD6-FXYD2, FXYD7, FZD10, GABRD, GABRE, GABRG2, GAD1, GAGE10, GAL3ST1, GALNT18, GALNT3, GALNT9, GAREM2, GARIN1B, GASK1B, GATA3, GATA4, GATA6, GATM, GBX2, GC, GDF15, GIPC3, GIPR, GJC3, GLB1L3, GLI3, GLIPR2, GLP1R, GLUD2, GLYATL2, GMNC, GNA14, GNG3, GNG4, GOLT1A, GP1BB, GPM6A, GPR139, GPR176, GPR37, GPR78, GPRC5A, GPRC5C, GPRIN2, GPX2, GPX5, GRAMD2A, GRAPL, GRHL2, GRID2IP, GRIN3B, GRM4, GRPEL2, GSC, GSTA1, GSTA2, GSTM1, GSTT2B, H1-1, H2AC25, H2BC9, H2BW2, H3-5, H4C11, H4C12, HAPLN3, HAS2, HBQ1, HCN1, HECA, HEY1, HEYL, HFE, HGF, HHEX, HIC1, HLA-B, HLA-DOA, HLA-DPB1, HLA-F, HLA-G, HMCN2, HMSD, HMX2, HNF1B, HNF4A, HOOK2, HOXA1, HOXA10, HOXA9, HOXB1, HOXB2, HPDL, HPN, HPR, HS3ST3A1, HS6ST2, HSD11B2, HSPA2, HTRA1, ICA1, ID4, IDUA, IER3, IFI16, IFIH1, IFITM1, IGFBP3, IGFBP6, IGFBP7, IGSF1, IGSF21, IHH, IL17RE, IL1RAPL2, IL20RA, IL23A, IL2RA, IL36B, INHBA, INHBC, INHBE, IQSEC3, IRAK2, IRF2BPL, IRF6, IRS2, IRX1, ITGA11, ITGA2, ITGB4, ITGB8, ITIH1, ITM2A, ITPR2, ITPRID1, IZUMO2, JAKMIP1, JPH4, JUNB, KCNC3, KCND2, KCNF1, KCNG3, KCNH6, KCNJ11, KCNJ3, KCNJ6, KCNK17, KCNK6, KCNN4, KCNQ2, KCNQ3, KCNU1, KDF1, KDM5D, KDR, KHDC1L, KHDRBS2, KIAA0825, KIF12, KIF5A, KIT, KLF2, KLF5, KLF9, KLHDC7A, KLHL15, KLHL30, KLHL4, KLK1, KLK10, KLRD1, KREMEN2, KRT19, KRT7, KYNU, LAD1, LAMC2, LAMP5, LAYN, LCK, LDLRAD2, LEF1, LGI1, LGI2, LGI4, LGR5, LHFPL6, LHX1, LHX5, LIFR, LIN7A, LINGO3, LMNTD2, LMO7, LMTK1, LOXL4, LPCAT4, LRAT, LRFN2, LRFN5, LRP11, LRRC2, LRRC3B, LRRC71, LRRN4, LSM12, LTBP3, LTF, LUM, LVRN, LYPD1, LYPD3, LZTS3, MACC1, MAFB, MAGEA2, MAGEA2B, MAGEA4, MAL2, MAML3, MAOA, MAP1LC3A, MAP7, MAPK11, MAPKAPK2, MARVELD3, MAST1, MAT1A, MATK, MATN4, MBOAT1, MBP, MCAM, MCMDC2, MCOLN2, MCTP2, MDH1, MEGF10, MEIS2, METTL27, MFAP3L, MFAP4, MFGE8, MFNG, MFSD2A, MFSD6L, MGAT3, MGST2, MICAL2, MITF, MKRN3, MLPH, MLXIPL, MMGT1, MMP11, MMP14, MMP23B, MMP25, MNS1, MNX1, MOBP, MORN5, MOV10, MOXD1, MPL, MPPED1, MPPED2, MRAP2, MS4A14, MS4A4E, MSH4, MST1, MTM1, MTMR11, MTURN, MX1, MX2, MXI1, MXRA5, MYB, MYCT1, MYH14, MYL10, MYL4, MYL7, MYO15B, MYOF, MYT1, NAALADL1, NALF1, NAPRT, NAV3, NAXD, NCAN, NCCRP1, NCR1, NDRG2, NEFL, NETO1, NEU4, NEURL1B, NEUROD4, NFATC1, NFATC4, NFIX, NGFR, NKX6-1, NLGN4X, NLGN4Y, NLRP3, NMNAT2, NOG, NOS1, NOVA2, NOX1, NPFFR2, NPHP4, NPHS1, NPM2, NPPB, NPR1, NPSR1, NPTX1, NPY1R, NR0B1, NRG2, NRN1L, NRP1, NRXN1, NRXN2, NSG1, NT5E, NTF4, NTN1, NTN4, NTNG2, NTS, NTSR1, NUPR1, NUTM2D, OCRL, OLFM2, OLFML3, OLR1, OPLAH, OR10A4, OR52A1, OSBPL10, OSMR, OSR1, OTUD1, OTX1, OVOL1, OXCT2, OXTR, P2RX5, PABPC4L, PADI1, PADI2, PAIP2B, PAK6, PALM, PALM3, PANK4, PANX2, PAQR5, PARD6A, PAX8, PCDH10, PCDH18, PCDH20, PCDH7, PCDH8, PCDHB5, PCSK4, PCSK5, PDCD4, PDE2A, PDE3A, PDGFB, PDGFRA, PDK4, PDLIM3, PEG3, PGLYRP2, PHKA1, PHYHIP, PIEZO1, PIK3IP1, PIK3R5, PIP5KL1, PIWIL1, PKP2, PKP3, PLAC1, PLAC9, PLCG2, PLEKHG4B, PLEKHG5, PLEKHH2, PLEKHN1, PLPP2, PLPPR5, PLSCR2, PMP22, PNLIPRP2, PNMA3, PNMA5, PNMA6A, POU2AF3, PPFIBP2, PPL, PPP1R1B, PPP1R3C, PPP2R2B, PPP2R2C, PRAC2, PRDX4, PRICKLE2, PROX2, PRPS1, PRR22, PRRG4, PRRX1, PRSS1, PRSS22, PRTG, PSMB8, PSMD9, PTGDR2, PTGES, PTGES3L, PTH1R, PTPN5, PTPRN2, PTPRZ1, PWWP2B, PXDC1, PYCARD, QRFPR, RAB17, RAB25, RAB37, RAB9B, RAPGEF5, RASA3, RASEF, RASGRF2, RASGRP2, RASIP1, RASL12, RASSF1, RASSF6, RAX, RBM20, RBP5, RBP7, RBPJL, REEP6, REG1A, RGL3, RGS17, RGS7, RGS9, RHBDL1, RHBG, RHOB, RHOBTB3, RHOD, RHOH, RIGI, RIMKLA, RIMS4, RLN2, RNF166, RNF208, RNF43, ROBO2, RPS28, RPS4Y1, RSPH1, RSPO3, RSRC1, RUFY4, RUNX1T1, S100A14, S100A16, S100A4, S100A9, S100Z, S1PR2, S1PR3, S1PR5, SALL2, SAMD3, SAXO5, SBSPON, SCEL, SCG3, SCML1, SCN1A, SCN2A, SCN2B, SCNN1G, SEC14L4, SELENOV, SEMA3F, SEMA5A, SEMA5B, SEMA6B, SERPINE2, SERPINI2, SESN2, SFRP5, SGCD, SGIP1, SGSM1, SH2D3A, SH2D3C, SH2D5, SH3RF2, SHANK1, SHANK2, SHFL, SHH, SHISA2, SHISA7, SHISA9, SHISAL2B, SIGLEC15, SIT1, SIX3, SLC15A1, SLC16A2, SLC1A1, SLC1A2, SLC1A3, SLC1A6, SLC24A2, SLC24A3, SLC25A16, SLC25A5, SLC2A12, SLC30A3, SLC40A1, SLC44A5, SLC45A1, SLC4A11, SLC5A12, SLC5A9, SLC6A11, SLC6A17, SLC6A20, SLC7A10, SLC7A11, SLC7A13, SLC7A3, SLC8A2, SLC9A5, SLCO1B1, SLCO1C1, SLCO2A1, SLCO4A1, SLITRK6, SMARCD3, SMCO2, SMG8, SMIM14, SMIM24, SMIM43, SMOC2, SMPD4, SMPX, SMYD2, SNAI3, SNCB, SNED1, SNTG2, SOAT1, SORBS2, SOX1, SOX17, SOX8, SP140L, SP5, SPARCL1, SPATA16, SPATC1, SPATS2L, SPEF1, SPEG, SPHK1, SPIB, SPINK14, SPINK2, SPMIP5, SPOCK3, SPON2, SPRN, SPRY3, SPSB1, SPTSSB, SRSF1, SRY, ST14, ST6GALNAC4, ST6GALNAC5, ST8SIA3, ST8SIA4, ST8SIA6, STAMBPL1, STC1, STK31, STK32A, STMN3, STMND1, STPG2, STX1B, STXBP6, SULT1C3, SYCE3, SYT17, SYT3, SYT4, TACR3, TACSTD2, TBC1D2, TBX10, TBX15, TBX6, TBXT, TC2N, TCERG1L, TCL1B, TCP11L2, TDRD5, TERF1, TERT, TESC, TESMIN, TEX13B, TFAP2C, TFF1, TFF3, TFPI, TGFA, TGFB2, THAP2, THBS1, THBS2, TIGD3, TIMP1, TINAGL1, TJP2, TJP3, TLE2, TLE5, TLE6, TM6SF2, TMC4, TMEM106C, TMEM121B, TMEM125, TMEM130, TMEM132B, TMEM132D, TMEM150C, TMEM158, TMEM186, TMEM190, TMEM200A, TMEM221, TMEM26, TMEM59L, TMEM74B, TMEM86A, TMPRSS11F, TMPRSS2, TMSB4Y, TMT1A, TNFRSF11A, TNFSF11, TNFSF9, TNIK, TNMD, TNNC1, TNNC2, TNS1, TOR4A, TPO, TPSG1, TRIB1, TRIM50, TRIM61, TRIM63, TRIM9, TSC22D3, TSEN15, TSGA10IP, TSHZ3, TSNAXIP1, TSPAN19, TSPAN2, TSPO, TTBK1, TTC22, TTC29, TTC39C, TTC9, TTLL6, TTN, TTR, TUBB4A, TULP1, TXK, TYRO3, TYRP1, UBE2L6, UBE2T, UCMA, UNC5A, UPK3A, USF1, USH1C, USH2A, USP44, USP9Y, UTF1, UTP14A, UTRN, UTY, VAMP8, VAT1L, VAV3, VCAM1, VDR, VIL1, VIPR1, VIPR2, VPREB3, VPS37D, VSX2, WDR72, WDR86, WFDC2, WLS, WNT10B, WNT5A, WNT8A, WSCD2, XCL1, XG, XKR4, XKR7, YAF2, YPEL2, YPEL3, ZBTB3, ZDHHC19, ZDHHC22, ZEB1, ZFHX2, ZFP57, ZFPL1, ZFY, ZFYVE28, ZIC3, ZIM2, ZMAT4, ZNF10, ZNF107, ZNF135, ZNF154, ZNF20, ZNF208, ZNF280C, ZNF300, ZNF311, ZNF334, ZNF385B, ZNF439, ZNF44, ZNF469, ZNF471, ZNF502, ZNF528, ZNF551, ZNF559, ZNF560, ZNF563, ZNF571, ZNF572, ZNF577, ZNF585B, ZNF594, ZNF610, ZNF625, ZNF649, ZNF667, ZNF677, ZNF69, ZNF703, ZNF717, ZNF726, ZNF728, ZNF732, ZNF77, ZNF844, ZNF85, ZNF880, ZNF883, ZSCAN1, ZSWIM8, ZYG11A

Column: ncomms15055-s9.xlsx-DifGenes_PrimedvsRT__JasinC8_12-Gene
Caption: Supplementary Data 8Differential Gene Expression Analysis between primed hESC and RT-MEFs hESCs (FC>2, FDR<0.05)
Genes (1246): AADACL3, AASS, ABCA1, ABCA5, ABHD12B, ABHD14B, ABTB1, ACADS, ACBD4, ACOT11, ACRBP, ACSL4, ACSM4, ACSS1, ACY1, ADAD2, ADAM8, ADAMTS13, ADAMTS19, ADAMTS2, ADAMTS8, ADAP1, ADGRB3, ADGRE2, ADI1, ADM, ADORA1, ADRA2A, ADRA2B, ADSS1, AEBP1, AFAP1L1, AGBL4, AGR2, AIF1, AIFM1, AIM2, AJAP1, AK7, ALDH1L2, ALDH3B1, ALS2CL, ALX1, AMH, AMOTL2, ANAPC2, ANGPTL4, ANGPTL6, ANKRD1, ANKRD22, ANKRD24, ANKRD29, ANKRD30A, ANKRD34B, ANKRD37, ANKS1A, ANO9, AOC3, AP1M2, APCDD1, APLN, APLNR, APOA1, APOA2, APOBEC3A, AQP5, ARHGAP30, ARHGAP36, ARHGAP6, ARHGAP8, ARHGEF10L, ARHGEF19, ARL5C, ARMC12, ARMC9, ARRB1, ARSL, ART5, ASAP3, ASB17, ASB5, ASPG, ASRGL1, ASXL3, ATAD3B, ATCAY, ATOH8, ATP2A3, ATP8A1, AXIN2, B3GALT1, B4GALNT1, BARX2, BATF2, BCAM, BCL6, BCL6B, BEND5, BEST2, BEX5, BFSP2, BGN, BHLHE41, BICDL2, BIK, BIRC3, BLVRB, BMF, BMI1, BMP4, BMP6, BMP8A, BNC2, BNIP3, BPNT1, BRMS1, BSND, BSPRY, BST1, BTLA, BTN3A1, BTN3A2, BTN3A3, C12orf42, C16orf54, C17orf107, C19orf33, C1QL3, C1QTNF1, C1RL, C1orf210, C1orf53, C2orf81, C3orf22, C5orf63, CA11, CA4, CABP1, CACNA1A, CACNA1B, CACNA1G, CACNA1H, CACNA2D2, CACNG6, CACNG7, CACNG8, CADM3, CALCB, CAMK1G, CAMK2N1, CARMIL3, CASTOR1, CASZ1, CAT, CBLC, CBLN1, CBLN3, CBX7, CBX8, CCDC110, CCDC125, CCDC136, CCDC141, CCDC152, CCDC160, CCDC24, CCDC27, CCDC68, CCDC81, CCDC85A, CCKBR, CCL28, CCM2L, CCR3, CD164L2, CD1D, CD300A, CD300E, CD34, CD40, CD74, CD80, CD83, CD99L2, CDC42EP5, CDCP1, CDH1, CDHR1, CDKN2A, CDS1, CDX1, CELF4, CELF5, CEND1, CERS2, CFAP161, CFAP44, CFAP91, CFAP96, CGB1, CHD5, CHI3L1, CHODL, CHP2, CHRNA4, CHRNE, CHST13, CHST2, CHST3, CILP2, CIMIP5, CITED2, CKMT1A, CKMT1B, CLDN3, CLDN4, CLDN7, CLDND2, CLEC10A, CLEC4G, CLIP2, CLMB, CLMN, CLPSL2, CNGA1, CNIH3, CNPY4, CNTN1, CNTN2, COL11A2, COL5A3, COL8A1, COL9A1, COLGALT2, COMMD3, COMMD3-BMI1, COX6B2, COX7A1, CPE, CPNE7, CPNE9, CR1L, CRABP2, CRCP, CREG2, CRIP3, CRTC2, CRYBA4, CRYBB1, CRYGD, CRYM, CSPG4, CST4, CST6, CTHRC1, CTNNA2, CUZD1, CXCL16, CXCL3, CXCL5, CXCL6, CXCR4, CYBRD1, CYGB, CYP19A1, CYP2A13, CYP4Z1, DACT2, DAZL, DDIT4, DDX25, DDX3Y, DEFA6, DEGS1, DENND1C, DES, DGKA, DGKQ, DHDH, DHX58, DIO3, DISP3, DMD, DMRTC1B, DNAJC5G, DNASE2, DNMT3L, DNPEP, DOK6, DPP4, DPYS, DRC12, DRC5, DRD1, DSCAML1, DTX1, DUSP10, DUSP15, DUSP29, DUSP8, ECEL1, ECHDC2, ECRG4, EFEMP1, EFEMP2, EFNA2, EFNA4, EFNB1, EGR3, EHD2, EHHADH, EIF1AY, EIF4EBP3, ELF3, ELMOD1, ELOVL2, EMILIN1, EMX2, ENKUR, ENPP5, ENTPD1, ENTPD2, EPB41L4B, EPHA2, EPHA3, EPHA7, EPHB6, EPOP, EPOR, EPS8L2, EPSTI1, ERAS, ERBB3, ESPN, ESRP1, EVPLL, EVX1, EXPH5, EYA4, F12, F2RL1, FABP7, FADS6, FAM110C, FAM114A1, FAM131B, FAM162A, FAM163A, FAM184A, FAM24B, FAM43B, FAM47E-STBD1, FAM90A1, FAT4, FBLL1, FBP2, FBXL13, FBXO16, FBXO2, FBXO24, FBXO41, FBXO44, FCGR2A, FCGR2B, FCHSD1, FCRL5, FER1L5, FEZF1, FGA, FGB, FGF10, FGF11, FGF13, FGF18, FGF19, FGF8, FGFRL1, FIMP1, FJX1, FN1, FNDC11, FOXD3, FOXO3, FOXO6, FRAT1, FREM3, FRZB, FST, FSTL1, FXYD7, FZD10, FZD5, GABRG2, GABRR3, GAD1, GAGE10, GAL3ST1, GALK1, GALNT18, GALNT3, GALNT9, GALP, GAREM2, GARIN1B, GBX2, GDAP1L1, GDF3, GDF5, GDNF, GFAP, GIPC3, GIPR, GJA5, GJB7, GJC3, GLB1L, GLRX2, GLUD2, GLYATL1B, GLYATL2, GNA14, GNG3, GNG4, GNRH1, GON7, GP1BB, GPC2, GPR160, GPR176, GPR39, GPR78, GPRIN2, GPX2, GRAMD2A, GRAMD2B, GRHL2, GRID2IP, GRIN3B, GSTM1, GSTM3, GSTO2, GSTZ1, GUCA1A, GUCA1B, GYPE, H1-1, H2AC6, H2BC11, H2BC9, H2BW2, H3-5, H3C8, H4C14, H4C15, HAND1, HAPLN3, HAS1, HAVCR1, HCN1, HECA, HELZ2, HEPH, HES1, HES4, HEY1, HGF, HHEX, HLA-A, HLA-B, HLA-DOA, HLA-DQA1, HLA-DRA, HLA-F, HLA-G, HMCN1, HMCN2, HMX2, HNF1B, HNF4A, HOOK2, HOXA1, HOXA2, HOXB1, HOXB2, HPDL, HPGD, HPN, HRC, HS6ST2, HSD17B7, HSD17B8, HSPA2, HSPG2, HYAL2, ICA1, IDI1, IDO1, IFI27L2, IFI6, IFIH1, IFRD2, IGDCC3, IGFBP2, IGFBP6, IGFBP7, IGFL4, IHH, IL11, IL17RE, IL1RAPL1, IL20RA, IL23A, IL32, IL36B, IL6, ILDR2, INMT, INSM1, INTS7, IP6K3, IQSEC3, IRF2BPL, IRF6, IRGM, IRX1, IRX2, ISM1, ITGA2, ITGA2B, ITIH1, IZUMO2, JAK3, JPH4, KBTBD8, KCNA5, KCNAB3, KCNC3, KCND2, KCNG2, KCNG3, KCNH6, KCNIP2, KCNJ11, KCNK17, KCNK6, KCNN4, KCNQ2, KDF1, KDM5D, KIAA0825, KIF12, KIF17, KIF5A, KISS1R, KLF2, KLHL30, KLHL4, KLK10, KLK14, KLRD1, KNDC1, KREMEN2, KRTDAP, LAMA1, LCK, LCMT2, LDLRAD2, LEF1, LEFTY1, LGALS12, LGALS3BP, LGI1, LGI4, LHFPL6, LHX1, LHX4, LIFR, LINGO3, LIX1, LLGL2, LMNTD2, LMO1, LMTK1, LOXL4, LPAR3, LRFN5, LRP11, LRRC37A2, LRRC4C, LRRC55, LRRN2, LTB, LTBP3, LTF, LY96, LYPD1, LYPD3, MACC1, MAGEA2B, MAGEA4, MAGEC3, MAGEL2, MAL2, MAP1A, MAP1LC3A, MAP7, MAPK11, MAPK8IP2, MAPKAPK2, MARVELD3, MAST1, MAT1A, MAT2A, MATK, MBP, MCAM, MCOLN2, MDH1, MEGF10, MEIS2, MELTF, METTL27, MFAP3L, MFGE8, MFNG, MFSD6L, MKRN3, MLXIPL, MME, MMP23B, MMP25, MMP9, MN1, MNS1, MNX1, MOBP, MOGAT3, MOV10, MOXD1, MPIG6B, MPPED2, MRAP2, MRLN, MS4A14, MS4A5, MS4A6E, MSH4, MST1, MSX1, MT1A, MT1G, MT1H, MTAP, MTM1, MTURN, MX1, MXI1, MYB, MYCBPAP, MYCN, MYH14, MYH7B, MYL4, MYL7, MYLIP, MYO15B, MYO6, MYOZ1, MYT1, NAALADL1, NACAD, NAGS, NALF1, NAPRT, NBPF15, NCCRP1, NCOA5, NDRG1, NDRG2, NDRG4, NECTIN4, NEFL, NEFM, NETO1, NETO2, NEURL1, NFATC1, NFATC4, NFE2L3, NIBAN3, NKAIN2, NKD1, NKX6-1, NLGN4Y, NOS1, NOVA2, NOXA1, NPFFR2, NPHS1, NPPB, NPSR1, NPTX1, NPTXR, NR5A2, NRK, NRXN2, NSG1, NT5E, NTRK2, NWD2, NYAP1, OAT, OCRL, OLFM2, OLFM3, OLIG1, OLIG3, OLR1, OPLAH, OSBPL10, OSBPL11, OSR2, OTP, OTUD1, OTX1, OXCT2, OXER1, P4HA2, PABPC4L, PADI1, PADI2, PADI3, PAIP2B, PAK6, PALM, PANX2, PAOX, PAQR8, PARD6A, PARP12, PARP14, PARP3, PATZ1, PAX2, PAX3, PAX8, PCDH18, PCDH8, PCDHB5, PCNX3, PCSK4, PCSK9, PCYOX1L, PDCD4, PDE1B, PDE3A, PDGFB, PDGFRB, PDK3, PDK4, PDLIM3, PER3, PEX11A, PFKFB4, PGLYRP2, PHYHIP, PIANP, PIERCE2, PIEZO1, PIEZO2, PIGR, PIK3IP1, PIK3R5, PIP5KL1, PKDCC, PKP3, PLAC1, PLAC9, PLAGL1, PLAGL2, PLEKHA4, PLEKHG5, PLEKHN1, PLP2, PLPP2, PLXNA2, PMAIP1, PNCK, PNLIPRP1, PNMA5, PNMA6A, PNO1, POLD4, PON1, PORCN, POTEE, POTEF, POTEI, POU2AF3, POU2F2, POU3F2, POU5F1B, PPDPF, PPFIA3, PPFIA4, PPFIBP2, PPM1N, PPP1R16B, PPP1R17, PPP1R3C, PPP2R2B, PRAC1, PRAC2, PRAME, PRDM13, PRDM7, PRDX2, PRELID2, PRELP, PRKAA2, PRKCB, PROX1, PRPS1, PRRG4, PRSS1, PRSS22, PRSS27, PRTG, PRX, PSG11, PSMB8, PSMB9, PSMD9, PSME1, PTCHD1, PTGDR2, PTGES, PTGES3L, PTH1R, PTPN20, PTPN5, PTPRQ, PTPRZ1, PVR, PWWP2B, PXDC1, PYCARD, PYGM, QRFPR, RAB11FIP5, RAB25, RAB37, RAB9B, RABIF, RARRES2, RASA3, RASEF, RASGRF2, RASGRP2, RASIP1, RASL10A, RAX, RBM20, RBP5, RBPJL, RDH10, RDH16, RDM1, REEP6, REG1A, RGL1, RGL3, RGMB, RGS10, RGS8, RHBDL1, RHEBL1, RHOB, RHOBTB3, RHOH, RHOV, RIGI, RIMBP3C, RIMKLA, RIMS3, RIMS4, RIN1, RLN2, RNF166, RNF183, RNF208, RNF222, RNF43, ROBO2, ROBO3, RPRM, RPS6KB2, RSRC1, RUFY4, RUNDC3A, S100A14, S100A16, S100A4, S100A6, S1PR2, S1PR5, SACK1A, SAPCD1, SAXO4, SBDS, SCML1, SCN1A, SCN7A, SCNN1G, SCTR, SEC14L4, SELENOM, SELENOV, SEMA3C, SEMA3F, SEMA5B, SEMA6B, SEMA6C, SERTAD4, SFRP4, SFRP5, SGCD, SGIP1, SGK2, SGSM1, SH2D3A, SH2D3C, SH2D4B, SH3GL3, SHFL, SHH, SHISA2, SHISA7, SHISA9, SHOC1, SIGLEC10, SIGLEC15, SIPA1L2, SIX3, SLC16A14, SLC16A2, SLC17A7, SLC1A1, SLC1A2, SLC1A6, SLC22A2, SLC22A24, SLC24A2, SLC25A27, SLC25A44, SLC2A12, SLC30A3, SLC30A4-AS1, SLC37A1, SLC43A1, SLC44A5, SLC45A1, SLC52A3, SLC67A1, SLC6A11, SLC6A17, SLC7A10, SLC7A11, SLC7A3, SLC9A3, SLC9A5, SLC9A9, SLCO1B1, SLCO1C1, SLCO4A1, SLFN13, SLITRK2, SLITRK5, SMCO1, SMIM1, SMIM14, SMIM24, SMIM43, SMOC2, SMPDL3A, SMPX, SMYD2, SNAI3, SNED1, SNTG2, SOAT1, SOX1, SOX8, SP110, SP140L, SP5, SP8, SPAG4, SPATA32, SPATC1, SPEF1, SPEG, SPIN2A, SPINK1, SPINK8, SPINT1, SPOCD1, SPOCK2, SPOCK3, SPRY3, SPSB4, SPTSSB, SRSF2, SRY, ST14, ST6GALNAC4, ST8SIA2, STAP2, STARD5, STC1, STK32A, STMN3, STRA6, STRC, STX1B, SUSD2, SVEP1, SYNGR1, SYNPO, SYNPR, SYT12, SYT17, SYT4, SYT5, TAC3, TAC4, TACR2, TACSTD2, TAF5L, TAMALIN, TAPBP, TBC1D23, TBX10, TBX6, TC2N, TCEAL2, TCEAL5, TCEAL7, TCF15, TCL1B, TCP11L2, TERF1, TERT, TESMIN, TEX13B, TFF1, TFF3, TGFA, THBS2, TIGD3, TIMM17A, TINAGL1, TLCD3B, TLCD4, TLDC2, TLE5, TLE6, TLR7, TLR8, TLX2, TM6SF2, TMC4, TMED1, TMEFF2, TMEM109, TMEM125, TMEM130, TMEM145, TMEM150C, TMEM190, TMEM191C, TMEM196, TMEM198, TMEM200A, TMEM221, TMEM229A, TMEM247, TMEM255B, TMEM26, TMEM54, TMEM59L, TMEM63C, TMEM74B, TMEM8B, TMIGD2, TMPRSS11E, TMPRSS2, TMPRSS5, TMSB4Y, TMT1A, TNFRSF11B, TNFRSF13B, TNK1, TNMD, TNNC1, TNNI3, TNNT1, TNNT2, TOX, TPH2, TPO, TPSG1, TRAF4, TRAPPC6A, TRMT6, TSC22D3, TSEN15, TSEN34, TSGA10IP, TSPAN18, TSPAN19, TSPAN2, TSPO, TSPOAP1, TSTD1, TTC29, TTC39C, TTC9, TTLL6, TTN, TTR, TVP23A, TWIST2, TXK, TYRO3, UBE2L6, UBTF, UGT2B4, UHRF1, UNC119, UNC5A, UNC93A, UPK1A, URB2, USH1C, USH2A, USP18, USP3, USP44, USP9Y, UTF1, UTP14A, UTRN, UTS2, UTY, VAMP5, VANGL2, VCAM1, VIPR2, VLDLR, VPS37D, VWA5A, WDR31, WDR54, WDR72, WDR86, WFDC2, WFDC3, WIPI1, WLS, WNT10B, WNT3A, WNT4, WNT5A, WNT5B, WNT8A, XAGE2, XCL2, XKR5, XYLT2, YAF2, YPEL2, YPEL3, ZBTB20, ZBTB3, ZC3H6, ZDHHC19, ZDHHC22, ZDHHC9, ZEB1, ZFP57, ZFY, ZIC3, ZMAT4, ZNF107, ZNF135, ZNF20, ZNF208, ZNF257, ZNF280C, ZNF280D, ZNF300, ZNF37A, ZNF385B, ZNF385C, ZNF395, ZNF44, ZNF454, ZNF469, ZNF471, ZNF502, ZNF525, ZNF528, ZNF534, ZNF558, ZNF560, ZNF572, ZNF577, ZNF585B, ZNF598, ZNF610, ZNF626, ZNF649, ZNF66, ZNF664, ZNF667, ZNF676, ZNF677, ZNF680, ZNF703, ZNF717, ZNF726, ZNF728, ZNF732, ZNF737, ZNF835, ZNF836, ZNF844, ZNF85, ZNF883, ZNF93, ZNG1E, ZNRF3, ZSCAN1, ZSCAN18, ZSCAN22
